Source: Rummagene, which extracts columns of genes from supplementary tables. Genes are given as human symbols even where the study used another organism, and not in the table's order.

Genes (11): BTN2A1, CHRNA5, CHRNB4, HLA-DQA1, HLA-G, MORF4L1, MPZL2, NOTCH4, POU5F1, RPP21, TERT
Column: v1.xml-Table_2-Unnamed_2

Paper: PMC7101262
